Paper: PMC7655188
Source: Rummagene, which extracts columns of genes from supplementary tables. Genes are given as human symbols even where the study used another organism, and not in the table's order.

Column: aging-12-103807-s005..xlsx-Table_S4-Unnamed_7
Caption: we analysed the GO and KEGG pathway enrichment of the 10 selected key genes (**Supplementary Table 4**)
Genes (8): DSC2, ESR1, FBP1, GATA3, KHDRBS3, MEX3A, NRIP3, UGCG

Column: aging-12-103807-s004..xlsx-Sheet1-Supplementary_Table_3_Common_genes_were_significantly_related_to_the_overall_survival_of_breast_cancer_patients
Caption: were significantly related to the overall survival of breast cancer patients through survival analysis (**Supplementary Table 3**)
Genes (751): AAGAB, ABAT, ABCA3, ABCC5, ABCD3, ABCG1, ABHD18, ABHD2, ABLIM3, ABRAXAS1, ABTB2, ACAA1, ACOX2, ACSS3, ADGRG1, ADRA2A, AFF1, AGBL2, AGO2, AGR2, AGR3, AGTR1, ALCAM, ALDH2, ALDH3A2, ALDH6A1, ALX1, ANAPC13, ANKRD10, ANKRD11, ANKRD30A, ANKS1B, ANKS6, ANOS1, ANXA9, AP1AR, APBA2, APBB2, APOL1, AQP8, ARHGAP6, ARHGEF3, ARID1A, ARSG, ASAH1, ASPM, ASS1, ASTN2, ATAD1, ATE1, ATG16L1, ATP6AP1, ATP8B1, ATPAF1, AUP1, AURKA, AURKB, B4GALT2, BAIAP2L1, BBIP1, BBS4, BCL11A, BCL2, BCL2L12, BLNK, BNIP3L, BORCS7, BRAP, BRCA2, BRD7, BRI3, BRPF3, BTBD8, BTF3, BUB3, BYSL, BZW2, C11orf58, C12orf76, C16orf89, C16orf95, C18orf21, C1orf116, C1orf74, C3orf52, C4orf33, C5orf34, C5orf46, C6orf120, CA12, CACNA1D, CACNA2D1, CAD, CADPS2, CALB2, CALML5, CAMLG, CAPN12, CAPN7, CASKIN2, CBS, CCAR2, CCDC125, CCDC191, CCDC28A, CCDC59, CCNA2, CCNB2, CCNE1, CD24, CDC20, CDC50B, CDCA2, CDCA3, CDCA5, CDCA7, CDCA7L, CDH3, CDK17, CDON, CDT1, CELSR1, CELSR2, CENPC, CENPF, CENPO, CENPW, CEP126, CEP89, CERS5, CETN3, CFAP44, CFAP97, CGREF1, CHAD, CHD7, CHM, CHML, CHST3, CHURC1, CIB2, CIRBP, CLASP2, CLCN6, CLSTN2, CMTM6, CNOT3, COL4A5, COLEC11, COMTD1, COQ10A, COQ5, CPNE2, CREBL2, CROT, CRYZ, CSNK1E, CSRNP2, CTDSP2, CTTN, CYB5A, CYB5D2, CYP2B6, CYP4B1, CYP4V2, CZIB, DAP3, DBI, DCLK1, DCTN4, DDAH1, DDX27, DDX39A, DEFB1, DEGS2, DHCR24, DIPK1A, DIS3L, DNAAF5, DNAJC12, DNALI1, DNMT3A, DPP8, DSC2, DTNB, DYNC1I2, DYNC2H1, DYNLT3, DZIP3, E2F3, ECE2, ECM2, EDC4, EEA1, EFHC1, EFNA3, EFNA4, EFS, EGR3, EIF3A, EIF3B, EIF3H, EIF4E3, ELAPOR1, ELAPOR2, ELOVL5, ENPP4, ENPP5, EPB41L5, EPHB3, ERAP1, ERBB4, ERMAP, ESR1, ETFDH, EVL, EXO1, EXOC6, F12, F3, FAAH2, FAH, FAM111A, FAM111B, FAM114A2, FAM120A, FAM204A, FAM234B, FANCA, FANCE, FANCI, FBP1, FBXL16, FBXL2, FBXL5, FBXL7, FBXO15, FBXO21, FBXO42, FBXO8, FCN3, FDPS, FGD3, FHIP2A, FITM2, FJX1, FLAD1, FLNB, FMNL2, FOXA1, FSD1L, FUCA1, FYB2, FYCO1, GATA3, GDAP1, GINS3, GLRB, GLYATL2, GNG10, GNPDA2, GPAT4, GPC2, GPD1L, GPR160, GPSM1, GPT2, GRAMD1C, GREB1, GRIP1, GRK6, GRTP1, GSTM1, GSTM2, GSTP1, GTSE1, H2AX, HADHB, HAUS7, HCFC2, HES4, HIPK1, HMGCL, HNRNPK, HOOK1, HPN, HRCT1, HSD17B4, HSPA12A, HSPA2, HTT, ICE2, IFT81, IGBP1, IGF1R, IGFBP1, IGIP, IKBKB, IL6ST, ING2, INPP4B, ITGB4, JADE2, JMJD4, KANK2, KANSL1, KCND3, KCNK6, KCTD18, KDM4B, KHDRBS3, KIAA0319L, KIAA0753, KIAA1328, KIAA1549, KIF2C, KIF3A, KIFBP, KIFC1, KLC3, KLF14, KLHDC1, KLHDC9, KLHL17, KLHL28, KLHL5, KRT80, KRTCAP2, LAD1, LAMTOR3, LARGE2, LARP4, LCOR, LCORL, LEO1, LETMD1, LIAS, LIMA1, LIN7A, LIN9, LMBRD1, LMLN, LNPEP, LRBA, LRIG2, LRP2, LRP3, LRP8, LSM7, LSR, LYPD6, MAGED2, MAGI3, MAGOHB, MAOA, MAT2A, MAT2B, MBD6, MCM10, MCM6, MDM2, ME3, MEAF6, MED13L, MEIS3, MEX3A, MGA, MICAL2, MICOS10, MIGA1, MINDY1, MNX1, MORN5, MOSPD2, MPP3, MPRIP, MPST, MPZL1, MR1, MREG, MRPL55, MS4A7, MT1H, MT1HL1, MT1X, MTHFR, MXD3, MYB, MYBL2, MYO5C, MYOF, MYRIP, MYSM1, N4BP2L1, NAA10, NAPB, NAT1, NAT9, NAV3, NBPF4, NCAPD2, NCAPG, NDFIP1, NDUFAF1, NDUFAF2, NDUFV3, NEDD1, NEGR1, NEK5, NEK9, NELL2, NFIA, NGEF, NHLRC2, NHSL3, NMB, NMNAT1, NMT2, NMU, NNT, NOP2, NOVA1, NPAS2, NPM3, NPNT, NPY1R, NRIP3, NT5DC1, NUAK1, NUP62, NUP93, NXF1, NXN, NXPE3, OBSCN, P4HTM, PABIR2, PADI2, PAN2, PARD6B, PATE1, PAWR, PBLD, PCBP2, PCGF5, PCNX4, PCP2, PCSK1N, PDAP1, PDCD11, PDE1A, PDIK1L, PELI2, PER3, PEX11A, PGGT1B, PHF19, PHF2, PHGDH, PHYHD1, PIGK, PIMREG, PJA2, PLA2G2C, PLAAT3, PLAAT4, PLCB4, PLCH1, PLEKHF2, PLOD3, PLSCR4, PNMA1, PNPLA4, PNPO, POLD1, POLI, POLR2D, POLR3GL, PPFIA1, PPM1A, PPP1R13L, PPP1R14B, PPP3CC, PPP6C, PRAME, PRDX3, PRIM2, PRIMA1, PRIMPOL, PRKAR1B, PRKCD, PRMT1, PRR11, PRSS23, PSME4, PTGER3, PTGR1, PTP4A2, PTPN14, PYCR1, PYM1, QDPR, QNG1, RAB11FIP1, RAB11FIP2, RAB21, RAB27B, RAB28, RAB31, RAB6B, RAD51, RAI2, RALBP1, RALGPS1, RALGPS2, RANBP17, RAP1B, RASA1, RASEF, RASGRF2, RBM38, RBM47, RCC1, RDH10, RECQL4, REEP3, REPS2, RET, RGL2, RHBDD2, RHOV, RIPK4, RNF103, RNF141, RNF145, RNF34, RNF8, RP9, RPS19, RPS21, RPS6KB2, RRAS2, RRBP1, RRP1, RRP1B, RRP7A, RSU1, RTN1, RUNDC1, S100A10, S100A11, SACK1B, SALL2, SAMD4B, SCP2, SDC1, SDSL, SEC14L2, SEC62, SEMA3C, SEPSECS, SERINC1, SETD7, SF3B3, SFXN2, SH2D3A, SH3BGR, SH3D19, SHOC2, SHQ1, SHTN1, SIAH2, SIDT1, SINHCAF, SIRT3, SKA3, SLC12A6, SLC12A9, SLC16A6, SLC1A4, SLC22A5, SLC25A14, SLC25A40, SLC25A46, SLC30A1, SLC30A7, SLC35D2, SLC35E3, SLC38A1, SLC39A6, SLC4A7, SLC4A8, SLC6A6, SLC7A5, SLC7A6, SLC7A6OS, SLK, SMIM14, SMOC2, SMPDL3A, SNAPC4, SNRK, SNRNP70, SNX1, SNX10, SOX11, SOX4, SOX6, SPATA2L, SPHK1, SPNS1, SRARP, SRI, SRPK1, SRR, SSMEM1, ST14, STAMBPL1, STARD13, STC2, STIL, STK32B, STXBP6, SUOX, SUSD3, SYDE1, SYNC, SYT17, SYTL2, SYTL4, SYTL5, TAF11, TBC1D9, TCEAL4, TCF20, TCF3, TCOF1, TEAD4, TENT2, TES, TESK2, TESMIN, TFF1, TGFB3, TGFBR3, THAP1, THSD4, THUMPD2, TIGD1, TLR3, TMEM128, TMEM135, TMEM167B, TMEM170B, TMEM177, TMEM192, TMEM245, TMEM25, TMEM268, TMEM41B, TMEM63C, TMEM87B, TNFRSF14, TNFRSF19, TNPO3, TOMM40, TOMM40L, TP53INP1, TPBG, TPGS2, TPPP3, TPRG1, TRAK2, TRERF1, TRIB2, TRIM47, TRIM66, TRMO, TRMT10A, TROAP, TRPV6, TSC22D4, TSPAN13, TSPYL1, TSPYL4, TTC12, TTC14, TTC39A, TTC6, TTK, TTLL4, TUB, TXLNA, UBAP2, UBE2C, UBE2S, UBL3, UBP1, UBXN10, UGCG, ULK1, UNC5A, UQCC6, USP22, USP33, USP42, UTP4, VAPA, VASP, VAV3, VAX2, VPS4A, VPS72, WASHC3, WDR12, WDR19, WDR6, WDR7, XBP1, XPA, YBX3, YDJC, YIPF1, YPEL5, ZBED11, ZC3H13, ZC3H6, ZCCHC24, ZCCHC8, ZDHHC17, ZFYVE16, ZIC1, ZMYND10, ZMYND19, ZNF100, ZNF133, ZNF180, ZNF236, ZNF264, ZNF30, ZNF408, ZNF493, ZNF500, ZNF567, ZNF680, ZNF71, ZNF710, ZNF777, ZNF8, ZNF84, ZNF875
